Gene lists read by software from the paper's tables and supplementary files (Rummagene). Names were converted to human gene symbols, whatever the organism studied; row order is not kept.

Genes (7): SP1 SP2 BBX SP5 HBP1 SP3 SP4
Column: ao7b01674.nxml--polymer

Paper: PMC6044967
